Gene lists read by software from the paper's tables and supplementary files (Rummagene). Names were converted to human gene symbols, whatever the organism studied; row order is not kept.

Genes (7): EPS8L1, PLEKHN1, PRSS22, PTK6, PTPRH, RNF223, SACK1A
Column: 13062_2025_598_MOESM2_ESM.xlsx-Table_S8-clst_19

Genes (266): ABHD13, ABRAXAS1, ACADM, ACTR3C, AFF4, AGGF1, AMFR, ANKRA2, AP3B1, APC, APRT, ARB2A, ARHGAP12, ARSK, ATG10, ATG12, ATG4C, ATL1, ATL3, BBS9, BDP1, BTG3, C1QL3, C3orf38, C5orf15, C5orf24, CAMLG, CANX, CASP8, CAST, CCDC110, CCDC186, CCNG1, CCNG2, CCNH, CDC23, CEP120, CERT1, CFAP20, CGGBP1, CHD1, CHMP2B, CIAO2B, CIAPIN1, CLINT1, CMTR2, CNEP1R1, CNMD, CNOT6, CNOT8, COMMD10, COQ9, COX4I1, CRYZL1, CSNK1G3, CTBS, CTNNA1, CYB5B, DCP2, DCPH1, DCTN4, DDX28, DHX29, DMXL1, DNAJA2, DNAJB14, DNAJC18, DNAJC6, DTWD2, ECHDC1, ELL2, EPS15, ERBIN, ERCC8, ERLEC1, ETF1, ETNK1, EXOC6, FAF2, FAM114A2, FAM151B, FBXL13, FBXL17, FBXL3, FBXO38, FBXW11, FEM1C, FER, FNDC3A, FNIP1, FNTA, GABARAPL2, GABRB2, GFPT1, GGACT, GIN1, GNPDA2, GOLGA7, GOLM2, GPBP1, GTF2H2, GTF2H2C, HARS1, HARS2, HCFC2, HDAC3, HEATR3, HEMK2, HSBP1, HSD17B4, HSPA4, HSPA9, IK, IL31RA, INSIG2, ISOC1, KCNAB1, KIAA0825, KIAA1191, LEPROT, LIG4, LNPEP, LYRM7, LYSMD3, LYST, MACROH2A1, MAN2A1, MAP3K1, MAPK9, MARVELD2, MBLAC2, MED7, METTL25, MIER1, MIER3, MINDY3, MSH3, MTREX, NDFIP1, NDUFV3, NEK7, NR3C1, NUDCD2, NUDT12, NUTF2, OGFOD1, PAIP2, PCBD2, PCCA, PCDHGA11, PCDHGA2, PCDHGA4, PCDHGA5, PCDHGA6, PCDHGA7, PCDHGB2, PCDHGB3, PCDHGB4, PCDHGB5, PCGF5, PCMTD1, PELO, PGGT1B, PGM1, PHAX, PIGK, PIGP, PJA2, POC5, POLB, POLK, POLR2C, PPIP5K2, PPP2CA, PPWD1, PRDM5, PRRC1, PSME3IP1, PTCD2, PURA, PWWP2A, RAB33B, RAD17, RAPGEF6, RARS1, RASA1, RBM22, RBM27, RCHY1, REEP3, RHOBTB3, RIOK2, RMND5B, RNF14, RNF170, RRM2B, RSPRY1, RUFY1, RUNDC3B, SEC22B, SEC24A, SGMS1, SH3GLB1, SHLD3, SKIC3, SKP1, SLC25A24, SLC25A46, SLC2A13, SLC30A1, SLC30A5, SLC36A4, SLC38A9, SLU7, SMIM15, SMIM19, SNX13, SNX18, SNX24, SPATA24, SPIN4, SREK1IP1, SRP19, STAM2, TAF7, TANK, TCEAL1, TENT2, TGDS, THAP1, THAP11, TIGD6, TM9SF2, TMED5, TMED7, TMEM135, TMEM161B, TMEM165, TMEM167A, TMEM208, TMEM263, TMF1, TMX4, TRAPPC13, TRAPPC2L, TRDMT1, TRIM23, TTC1, UBAC2, UBE2B, UBE2D2, UBLCP1, UBTD2, USP25, VDAC3, WASHC4, WDR55, XRCC4, YIPF5, YIPF6, YTHDC2, ZCCHC10, ZCCHC9, ZFYVE16, ZMAT2, ZNF25
Column: 13062_2025_598_MOESM2_ESM.xlsx-Table_S8-clst_20

Genes (39): ACTN4, AKT2, BLVRB, C19orf47, CAPNS1, COQ8B, COX6B1, DYRK1B, ECH1, EID2, EIF3K, ITPKC, LSR, MED29, MRPS12, NFKBIB, PAF1, PAK4, PDCD2L, PLD3, POLR2I, PSENEN, PSMC4, PSMD8, RBM42, SAMD4B, SDHAF1, SERTAD3, SHKBP1, SIRT2, SPINT2, SUPT5H, TBCB, THAP8, TIMM50, TMEM147, TSLIG3C, USF2, YIF1B
Column: 13062_2025_598_MOESM2_ESM.xlsx-Table_S8-clst_21

Genes (146): AAGAB, ADAM10, ADPGK, ANKRD54, AP4E1, AQR, ARFGAP3, ARIH1, ARPP19, ASB7, ATP6V1E1, ATXN10, BBS4, BLOC1S6, BNIP2, BTBD1, C15orf40, C15orf61, CBY1, CCNDBP1, CDPF1, CHP1, CIAO2A, CLPX, COPS2, COX5A, CSNK1G1, CTDSPL2, CYFIP1, DENND4A, DIS3L, DNAL4, DPH6, DPP8, DRG1, DTWD1, EID1, EIF2AK4, EIF3D, EMC4, EMC7, ETFA, FAM219B, FAN1, FBXO22, GALK2, GCAT, GLCE, GNB5, GTF2A2, HACD3, HMG20A, HSCB, HYKK, ICE2, IMP3, INTS14, IREB2, KATNBL1, KBTBD4, LCMT2, LEO1, LRRC57, MANBAL, MAP2K5, MAPDA, MCAT, MESD, MFAP1, MORF4L1, MPST, MRPL40, MRPS11, MTFMT, MYL12B, NDUFA6, NDUFAF1, NEDD4, NIPA2, NOP10, NPTN, NSMCE3, OAZ2, PARP16, PDCD7, PEX11A, PGBD4, PHF5A, PIAS1, PIGB, PIGBOS1, PNPLA4, POLR2F, POLR2M, PPCDC, PPIB, PTPN9, RAB11A, RAMAC, RBX1, RFX7, RNF111, RPS19BP1, RSL24D1, RTCB, RTF1, SAMM50, SEC11A, SELENOS, SENP8, SERP2, SIN3A, SKIC8, SLC12A6, SLC25A17, SMDT1, SNAP23, SNAPC5, SNU13, SNUPN, SNX1, SPG21, SPPL2A, SRP14, ST13, SYCE3, TM2D3, TMED3, TMEM87A, TMOD3, TOMM22, TRIP4, TRPM7, TSLIG3B, TUBGCP4, TUBGCP5, TXN2, UBE2Q2, UBE3A, UQCR10, USP8, XRCC6, ZFAND6, ZMAT5, ZNF770, ZSCAN29
Column: 13062_2025_598_MOESM2_ESM.xlsx-Table_S8-clst_22

Genes (129): AKT1S1, ANGPTL4, AP2A1, ATF3, BAX, BCAT2, BHLHE40, BICRA, BLOC1S3, CADM4, CALM3, CCDC106, CCDC9, CCDC97, CHMP2A, CIC, CLPTM1, CNOT3, CSRNP1, CTU1, CYTH2, DBP, DEDD2, DMAC2, DMWD, DUSP1, EGR1, EGR3, EIF6, EMC10, EML2, EPN1, ERCC1, ERCC2, ERF, EXOSC5, FBXO46, FIZ1, FKRP, FOS, FOSB, FUZ, GARIN5A, GRWD1, GSK3A, HNRNPUL1, HSPBP1, IER5L, INAFM1, IRF2BP1, ISOC2, JOSD2, JUN, JUNB, KDELR1, KPTN, LENG1, LIN7B, LMTK3, MARK4, MBOAT7, MED25, MYPOP, N4BP3, NAPA, NAT14, NOSIP, NR1H2, NR4A1, NR4A2, NR4A3, NUCB1, NUP62, OPA3, PAFAH1B3, PER1, PIEZO1, PIH1D1, PLEC, PPP1R13L, PPP1R15A, PPP1R37, PPP2R1A, PPP5C, PPP6R1, PRKD2, PRPF31, PRR12, PRRG2, QPCTL, RUVBL2, SCAF1, SLC16A3, SMG9, SOCS3, SPHK2, SRM, STRN4, SYMPK, TBC1D17, TEAD2, TFPT, TMEM143, TMEM160, TRIM28, TRPM4, TSEN34, U2AF2, UBE2M, VASP, VRK3, XRCC1, ZBTB45, ZFP36, ZNF324B, ZNF428, ZNF446, ZNF524, ZNF526, ZNF574, ZNF575, ZNF576, ZNF579, ZNF580, ZNF628, ZNF784, ZNF787, ZNF837, ZNF865
Column: 13062_2025_598_MOESM2_ESM.xlsx-Table_S8-clst_23

Genes (36): AMPD1, BFSP2, BLK, CD19, CD27, CD79A, CD79B, CLEC17A, CNR2, CPNE5, CR2, DERL3, FCER2, FCRL1, FCRL5, FCRLA, FDCSP, FKBP11, IGLL1, IGLL5, JSRP1, LAX1, MEI1, MS4A1, MZB1, NIBAN3, NUGGC, PAX5, PIM2, PNOC, POU2AF1, TAS1R3, TNFRSF13B, TNFRSF13C, TNFRSF17, VPREB3
Column: 13062_2025_598_MOESM2_ESM.xlsx-Table_S8-clst_24

Genes (193): ADPRM, AK6, ALG5, APEH, ARPC4, ATP5F1E, ATP5MC2, ATP5PO, ATP6V0E1, BNIP1, BRK1, BTF3, C12orf57, CCDC122, CCDC71, CDADC1, CDK7, CETN3, CFAP68, CHCHD4, CMC1, CNOT10, COG3, COG6, COMMD6, COX14, COX7C, COXFA4, DALRD3, DMAC1, DYNC1LI1, EBPL, EEF1A1, EEF1AKMT1, EEF1B2, EIF1B, EIF3E, EIF3F, ELP6, EMC3, ESD, FAU, FUNDC2, GPALPP1, GTF3A, HACL1, HIGD1A, HIGD2A, HINT1, HYAL2, IFRD2, IGBP1, IMPDH2, ITM2B, JAGN1, KGD4, LSM3, MED4, METTL6, MICU2, MIPEP, MKRN2, MOCS2, MRPL22, MRPS27, MRPS31, MTIF3, MTRF1, NACA, NDUFA2, NDUFA3, NDUFAF2, NDUFAF3, NDUFS4, NHP2, NOP53, NPM1, NPRL2, NSA2, OGG1, OXSM, PDHB, PFDN1, PPA1, PRELID1, PTRHD1, QARS1, RACK1, RBM3, RNASEH2B, RPL10, RPL10A, RPL11, RPL12, RPL13, RPL13A, RPL14, RPL15, RPL18, RPL18A, RPL19, RPL21, RPL23, RPL23A, RPL24, RPL26, RPL26L1, RPL27, RPL27A, RPL28, RPL29, RPL3, RPL30, RPL31, RPL32, RPL34, RPL35, RPL36, RPL36AL, RPL37, RPL37A, RPL38, RPL39, RPL4, RPL41, RPL5, RPL6, RPL7, RPL7A, RPL8, RPL9, RPLP0, RPLP1, RPLP2, RPS11, RPS12, RPS13, RPS14, RPS15A, RPS16, RPS18, RPS19, RPS2, RPS20, RPS21, RPS23, RPS24, RPS25, RPS26, RPS27, RPS27A, RPS29, RPS3, RPS3A, RPS4X, RPS5, RPS6, RPS7, RPS8, RPS9, RPSA, RPUSD3, SAP18, SEC13, SELENOK, SLC25A38, SNRPD2, SPCS1, SRA1, SS18L2, SSR4, SUCLA2, SUGT1, TADA3, TAF9, TBCA, TEX264, THG1L, THOC7, THUMPD3, TMA7, TMEM256, TMEM42, TOMM7, TPT1, TRIM13, TUSC2, UFM1, UQCC5, UQCRQ, VPS36, WBP4, ZNF581
Column: 13062_2025_598_MOESM2_ESM.xlsx-Table_S8-clst_25

Genes (41): ABCB10, ADIPOR1, ADSS2, AHCTF1, ALDH9A1, C19orf12, CEP89, DDX59, DESI2, DHX9, EPRS1, FLVCR1, GPATCH1, HEATR1, IARS2, IPO9, JMJD4, KLHL12, LSM14A, MAP3K21, MTARC1, NUCKS1, NUP133, RAB4A, RABIF, RBBP5, RPS6KC1, RRP15, SDE2, SMYD3, SNAP47, SPRTN, TAF5L, TFB2M, TIMM17A, TOMM20, UTP25, VAMP4, ZNF146, ZNF496, ZNF669
Column: 13062_2025_598_MOESM2_ESM.xlsx-Table_S8-clst_26

Genes (109): ADI1, APH1A, ARF1, ARL8A, ARPC5, ARV1, ATP5ME, B4GALT3, BLOC1S1, BOLA1, C1orf53, C1orf56, CCDC185, CCT3, CERS2, CNIH4, COP1, CREB3L4, CRTC2, DAP3, DEDD, DUSP12, DYNLRB1, EFNA1, EFNA4, EIF2D, ENSA, FLAD1, GBA1, GLMP, H3-3A, HAX1, HSD17B7, ILF2, JTB, LAMTOR2, LTAP1, LYPLAL1, LYSMD1, METTL13, METTL18, METTL25B, MGST3, MISO1, MPC2, MRPL24, MRPL9, MRPS14, MRPS21, MSTO1, MTX1, NAXE, NCSTN, NDUFB8, NDUFS2, NENF, NIT1, NSL1, NUDT17, PET117, PEX19, PI4KB, PIGC, PIP5K1A, PMF1, PMVK, POLR3C, PRCC, PRDX6, PRUNE1, PSMB4, PSMD4, PYGO2, RAB13, RBM8A, RNPEP, SCAMP3, SCNM1, SDHC, SF3B4, SHC1, SHLD1, SLC50A1, SMG7, SMIM26, SNAPIN, SRP9, SSR2, TADA1, TAGLN2, TARS2, TATDN3, TIPRL, TMCO1, TMEM254, TMEM9, TOMM40L, TPM3, TSTD1, UBAP2L, UBE2Q1, UBQLN4, UFC1, USF1, USP21, VKORC1, VPS72, ZBTB7B, ZNF687
Column: 13062_2025_598_MOESM2_ESM.xlsx-Table_S8-clst_27

Genes (130): ACTR10, ALKBH1, AP4S1, AP5M1, APEX1, ARF6, ATG14, ATG2B, ATP5MJ, ATP6V1D, ATXN3, BAG5, BRMS1L, BTBD7, C14orf119, CALM1, CCNK, CDC50B, CGRRF1, CINP, CNIH1, COA8, COQ6, CPSF2, DAAM1, DAD1, DCAF11, DHRS4, DHRS4L2, DICER1, DLST, DMAC2L, DNAAF2, DORIP1, EAPP, EIF2B2, ENTPD5, ERG28, ERH, EXD2, EXOC5, FBXO33, FBXO34, FCF1, FKBP3, FNTB, GMFB, GMPR2, GOLGA5, GON7, GSKIP, GSTZ1, GTF2A1, HAUS4, IFI27L1, IFT43, ISCA2, JKAMP, KIAA0586, KLHDC2, KLHL28, LYSET, MAPK1IP1L, MARK3, MAX, MED6, MIA2, MRPL52, NAA30, NDUFB1, NEDD8, NGDN, NUBPL, NUMB, OXA1L, PALS1, PAPOLA, PCK2, PCNX4, PIGH, PIP4P1, PNMA1, PPM1A, PPP2R3C, PPP2R5C, PPP2R5E, PPP4R3A, PRORP, PSEN1, PSMA3, PSMA6, PSMB5, PSMC6, RAD51B, RBM23, RCOR1, RDH11, RTRAF, SCFD1, SEC23A, SETD3, SIVA1, SLC25A21, SLC38A6, SLC39A9, SLIRP, SNW1, SNX6, SOCS4, SOS2, SPTSSA, SRP54, STRN3, STYX, THTPA, TIMM9, TINF2, TMED10, TMX1, TOX4, TRAPPC6B, TRIP11, TRMT5, TTC8, VIPAS39, VTI1B, WDR20, WDR89, YY1, ZC3H14
Column: 13062_2025_598_MOESM2_ESM.xlsx-Table_S8-clst_28

Genes (63): ACOX3, ADD1, ARF4, BLOC1S4, C1GALT1, CCDC126, CCZ1, CCZ1B, CTBP1, DHX15, DNAAF5, EIF2AK1, FAM114A1, FAM193A, FAM53A, GAK, GNA12, GRPEL1, HERPUD2, HIBADH, HTT, KDELR2, KDELR3, KLHL7, LIAS, LRPAP1, MAEA, MAN2B2, MED28, MRFAP1, MRFAP1L1, NUDCD3, OCIAD1, PACRGL, PDS5A, PI4K2B, PIGG, QDPR, RAB28, RAC1, RNF4, SEPTIN7, SLC30A9, SLC75A1, SMIM20, SNX8, STX18, TADA2B, TAX1BP1, TMED4, TMEM106B, TMEM128, TMEM129, TMEM175, TMEM33, TRMT44, UBE2K, WDR1, WFS1, WIPI2, ZCCHC4, ZDHHC4, ZNRF2
Column: 13062_2025_598_MOESM2_ESM.xlsx-Table_S8-clst_30

Genes (50): ADCK5, ADGRB1, ARHGAP39, BOP1, C8orf82, COMMD5, CPSF1, CYC1, DGAT1, EEF1D, EXOSC4, FBXL6, GFUS, GLI4, GPAA1, GRINA, GSDMD, HGH1, HSF1, KIFC2, LRRC14, MAF1, MROH1, NAPRT, OPLAH, PARP10, PPP1R16A, PUF60, PYCR3, SACK1H, SCRIB, SHARPIN, SLC33A2, SLC39A4, SLC52A2, THEM6, TIGD5, TOP1MT, TSNARE1, VPS28, ZC3H3, ZFP41, ZFTRAF1, ZNF16, ZNF250, ZNF34, ZNF517, ZNF696, ZNF7, ZNF707
Column: 13062_2025_598_MOESM2_ESM.xlsx-Table_S8-clst_31

Genes (54): ABRAXAS2, ADK, ANAPC16, ANXA7, AP3M1, ARL3, ASCC1, ATAD1, ATP5MK, C10orf88, CAMK2G, CHCHD1, CHUK, CISD1, COX15, CTBP2, CUEDC2, CUTC, DDX50, DENND10, DHX32, DNAJB12, DPCD, ECD, ECHS1, EXOSC1, FAM149B1, FAM204A, GHITM, IKZF5, KIFBP, MARCHF5, MICU1, MINPP1, MRPL43, MRPS16, OAT, PPP2R2D, PPP3CB, PRDX3, PSTK, SAR1A, SEC23IP, SFXN4, SHLD2, SHOC2, TCTN3, TFAM, TIAL1, TM9SF3, TRUB1, UROS, VPS26A, ZDHHC6
Column: 13062_2025_598_MOESM2_ESM.xlsx-Table_S8-clst_32

Genes (81): TRAPPC2B, ZFP28, ZIK1, ZNF112, ZNF134, ZNF135, ZNF155, ZNF17, ZNF180, ZNF211, ZNF222, ZNF225, ZNF226, ZNF227, ZNF230, ZNF233, ZNF234, ZNF235, ZNF264, ZNF28, ZNF284, ZNF285, ZNF304, ZNF320, ZNF329, ZNF347, ZNF350, ZNF415, ZNF416, ZNF417, ZNF419, ZNF432, ZNF45, ZNF468, ZNF470, ZNF471, ZNF480, ZNF525, ZNF528, ZNF543, ZNF544, ZNF547, ZNF548, ZNF549, ZNF550, ZNF551, ZNF552, ZNF577, ZNF582, ZNF583, ZNF584, ZNF586, ZNF600, ZNF606, ZNF610, ZNF611, ZNF613, ZNF614, ZNF615, ZNF616, ZNF649, ZNF667, ZNF677, ZNF701, ZNF71, ZNF749, ZNF761, ZNF765, ZNF772, ZNF773, ZNF776, ZNF808, ZNF813, ZNF816, ZNF83, ZNF836, ZNF845, ZNF880, ZNF888, ZSCAN1, ZSCAN18
Column: 13062_2025_598_MOESM2_ESM.xlsx-Table_S8-clst_33

Genes (43): AASDHPPT, ANKRD49, ARCN1, C11orf71, CALR, CEP57, COA5, CRIPT, CUL5, DLAT, DPAGT1, EI24, FAM76B, FDX1, FDXACB1, GANAB, HSP90B1, HSPA5, HYOU1, LIPT1, MRE11, MSANTD4, NKAPD1, NOMO1, P4HB, PAFAH1B2, PDIA3, PDIA4, PUS3, RBM7, RDX, REXO2, RPN2, RPUSD4, SRPRA, SRSF8, ST3GAL4, STT3A, TRAPPC4, TXNDC9, UNC50, VPS11, YPEL5
Column: 13062_2025_598_MOESM2_ESM.xlsx-Table_S8-clst_34

Genes (154): ABCA2, ABITRAM, ABL1, AIF1L, AJM1, ALAD, ALG2, AMN, ANAPC2, ANKS6, ARPC5L, ARRDC1, ASB6, ATP6V1G1, B3GALT9, BBLN, BRD3, BRD3OS, C9orf78, C9orf85, CAMSAP1, CARD19, CARNMT1, CDC26, CDK5RAP2, CDK9, CIZ1, COQ4, CRAT, CTNNAL1, DAB2IP, DDX31, DNAJC25, DOLK, DOLPP1, DPH7, DPM2, DPP7, DYNC2I2, EDF1, EHMT1, ELP1, ENDOG, ENTR1, ERP29, ERP44, EXD3, FAM120AOS, FBXW5, FPGS, FUBP3, FXN, GLE1, GPR107, GTF3C4, GTF3C5, HDHD3, HNRNPK, IARS1, INIP, INPP5E, INVS, ISCA1, LRSAM1, MAN1B1, MAPKAP1, MED22, MEGF9, MIGA2, MRPL41, MRPL50, MRPS2, MRRF, NAA35, NANS, NCBP1, NDOR1, NDUFA8, NELFB, NIBAN2, NIPSNAP3A, NMRK1, NOL8, NSMF, NTMT1, NUP214, PAXX, PDCL, PHF2, PHPT1, PKN3, PMPCA, POMT1, PPP6C, PRRC2B, PSMB7, PSMD5, PTBP3, PTGES2, PTPA, RAB14, RABL6, RAD23B, RBM18, REXO4, RNF20, RNF208, RRAGA, RXRA, SEC61B, SH3GLB2, SLC25A25, SLC27A4, SLC2A8, SLC31A1, SLC71A2, SNAPC4, SPIN1, SPTLC1, SSNA1, STRBP, SURF1, SURF2, SURF4, SURF6, SWI5, TBC1D13, TDRD7, TEX10, TLE1, TMEM203, TMEM250, TMEM268, TOR1A, TOR1B, TOR2A, TPRN, TRAF2, TRIM32, TRMO, TRUB2, TTF1, TUBB4B, UBQLN1, UCK1, URM1, USP20, WDR5, XPA, ZBTB6, ZDHHC12, ZER1, ZMYND19, ZNF79
Column: 13062_2025_598_MOESM2_ESM.xlsx-Table_S8-clst_35

Genes (73): ABCC2, ABHD4, AIFM2, AKR1B10, AKR1B15, AKR1C1, AKR1C2, AKR1C3, AKR1C4, ALDH3A1, ALDH3A2, ANXA10, BCAN, CA8, CABYR, CBR1, CBR3, CES1, CLDN8, CPLX2, CREG1, CYP4F11, CYP4F3, DIRAS2, EGF, EID3, EPHX1, ETFB, FECH, G6PD, GCLM, GCNT2, GPAT3, GPX2, GSR, HACD1, HPD, HTATIP2, IDH1, IMPA2, JAKMIP3, KIAA0319, LPAR1, MAFG, MAP2, ME1, NECAB2, NQO1, NR0B1, OSGIN1, PANX2, PGD, PIR, PLPPR1, PRDX1, PTGR1, RIT1, SCN9A, SLC48A1, SLC7A11, SQSTM1, TALDO1, TDP2, TKT, TM4SF1, TMEM116, TRIM16, TSPAN7, TXN, TXNRD1, UGDH, UGT1A6, VSIG10L
Column: 13062_2025_598_MOESM2_ESM.xlsx-Table_S8-clst_36

Genes (41): ATPSCKMT, BRD9, C5orf22, CCDC127, CLPTM1L, CMBL, DNAJC21, DROSHA, EXOC3, FAHD2B, FASTKD3, FBXO4, GOLPH3, ICE1, MARCHF6, MRPS30, MTMR12, MTRR, MYO10, NADK2, NIM1K, NIPBL, NNT, NSUN2, OTULIN, PAIP1, PRKAA1, RAD1, RAI14, RIMOC1, SDHA, SRD5A1, SUB1, TENT4A, TMEM267, TRIO, TTC33, WDR70, ZBTB35, ZFR, ZNF622
Column: 13062_2025_598_MOESM2_ESM.xlsx-Table_S8-clst_37

Genes (13): CSAG1, CSAG3, GTSF1, HOXC10, HOXC11, HOXC4, HOXC6, HOXC8, HOXC9, MAGEA12, MAGEA3, MAGEA6, PAGE2B
Column: 13062_2025_598_MOESM2_ESM.xlsx-Table_S8-clst_38

Genes (66): ANKRD46, ARMC1, ATP6V1C1, ATP6V1H, AZIN1, C8orf76, CFAP418, CHCHD7, CHMP4C, COPS5, COX6C, CPNE3, DECR1, DERL1, DPY19L4, E2F5, EBAG9, EIF3CL, EIF3H, ELOC, EMC2, ENY2, FAM91A1, FKBP1C, H3-5, HNRNPA1L3, IMPA1, INTS8, LAPTM4B, LYPLA1, MCMDC2, MRPL13, MRPS28, MTDH, MTFR1, NACA2, NBN, NDUFAF6, NDUFB9, NSMCE2, PABPC1, PABPC3, PEX2, PLEKHF2, POLR2K, RAB2A, RBIS, RIDA, RMDN1, RNF139, SNX16, STAU2, STK3, TAF2, TATDN1, TCEA1, TMEM65, TMEM68, TMEM70, UBE2W, UQCRB, UTP23, VIRMA, WASHC5, YTHDF3, ZFAND1
Column: 13062_2025_598_MOESM2_ESM.xlsx-Table_S8-clst_39

Genes (27): B9D1, C1QBP, CTDNEP1, CYB5D2, DERL2, ELP5, GLOD4, MED11, MIS12, MPDU1, MRM3, NUP88, PEMT, PFN1, PHF23, PSMB6, RNF167, SAT2, SHPK, SLC25A11, SPAG7, STX8, TIMM22, TMEM107, TRAPPC1, UBB, YWHAE
Column: 13062_2025_598_MOESM2_ESM.xlsx-Table_S8-clst_40

Genes (99): ABCF1, ABT1, ACOT13, AGPAT1, ATF6B, ATP5PF, BAG6, BLOC1S5, BPHL, C6orf47, CALM2, CCDC167, CCHCR1, CDC5L, CENPS, CLIC1, CNPY3, COMMD7, CSNK2B, CUL7, CUTA, DAXX, DDAH2, DHX16, DTNBP1, ECI2, EHMT2, FARS2, FKBPL, FLOT1, FOXP4, GMDS, GNL1, GPANK1, GTPBP2, HSD17B8, HSP90AB1, ILRUN, KLC4, KLHDC3, LSM2, LYRM4, MAD2L1BP, MAPK13, MEA1, MED20, MRPL14, MRPL2, MRPS18A, MRPS18B, MRS2, MTCH1, NELFE, NEU1, NFKBIL1, NOL7, OARD1, PBX2, PFDN6, PHF1, POLR1C, POLR1H, PPP1R11, PPP2R5D, PRR3, PRRC2A, RGL2, RING1, RNF5, RPL7L1, RRP36, RWDD2B, RXRB, SAYSD1, SKIC2, SLC29A1, SLC35B2, SLC39A7, SNRPC, SUPT3H, TBC1D22B, TBCC, TMEM14B, TMEM14C, TPMT, TRIM26, TRIM27, TRIM39, UQCC2, VARS1, VPS52, WDR46, WHR1, YIPF3, ZBTB22, ZBTB9, ZFAND3, ZNF165, ZNF76
Column: 13062_2025_598_MOESM2_ESM.xlsx-Table_S8-clst_41

Genes (9): CTPS2, EIF1AX, EIF2S3, GEMIN8, PUDP, RAB9A, SYAP1, TCEANC, TRAPPC2
Column: 13062_2025_598_MOESM2_ESM.xlsx-Table_S8-clst_42

Genes (6): ATP5F1C, COMMD3, GDI2, KIN, NUDT5, RPP38
Column: 13062_2025_598_MOESM2_ESM.xlsx-Table_S8-clst_43

Genes (49): BST2, CMPK2, DDX60, DHX58, DTX3L, HERC5, HERC6, HLA-A, HLA-B, HLA-C, HLA-F, IFI27, IFI35, IFI44, IFI44L, IFI6, IFIH1, IFIT1, IFIT2, IFIT3, IFIT5, IFITM1, IFITM3, IFNL1, ISG15, LY6E, MX1, MX2, NMI, OAS1, OAS2, OAS3, OASL, PARP12, PARP14, PARP9, PLSCR1, PSMB8, PSMB9, PSME1, PSME2, RIGI, RSAD2, RTP4, SAMD9, TAP1, UBE2L6, USP18, XAF1
Column: 13062_2025_598_MOESM2_ESM.xlsx-Table_S8-clst_44

Genes (17): APIP, ARL14EP, C11orf58, COPB1, ELP4, FAR1, FBXO3, GTF2H1, PSMA1, QSER1, RRAS2, SPTY2D1, TIMM10B, TMEM9B, TSG101, UEVLD, ZDHHC13
Column: 13062_2025_598_MOESM2_ESM.xlsx-Table_S8-clst_45

Genes (44): ZNF100, ZNF136, ZNF14, ZNF253, ZNF254, ZNF257, ZNF429, ZNF43, ZNF430, ZNF431, ZNF433, ZNF439, ZNF44, ZNF440, ZNF441, ZNF443, ZNF454, ZNF486, ZNF491, ZNF493, ZNF506, ZNF563, ZNF578, ZNF626, ZNF66, ZNF675, ZNF681, ZNF682, ZNF708, ZNF714, ZNF726, ZNF727, ZNF730, ZNF737, ZNF738, ZNF763, ZNF799, ZNF823, ZNF844, ZNF85, ZNF879, ZNF90, ZNF91, ZNF93
Column: 13062_2025_598_MOESM2_ESM.xlsx-Table_S8-clst_46

Genes (11): ASH2L, BAG4, BRF2, DDHD2, ERLIN2, LETM2, LSM1, NSD3, PLPBP, PLPP5, TM2D2
Column: 13062_2025_598_MOESM2_ESM.xlsx-Table_S8-clst_47

Genes (21): APTX, BAG1, CHMP5, CLTA, CREB3, DCAF12, DCTN3, DNAJA1, GRHPR, MYORG, NDUFB6, PIGO, RPP25L, SMU1, STOML2, TZMP1, UBAP1, UBAP2, UBE2R2, VCP, ZCCHC7
Column: 13062_2025_598_MOESM2_ESM.xlsx-Table_S8-clst_48

Genes (33): EID2B, ZFP14, ZFP30, ZFP82, ZNF181, ZNF229, ZNF260, ZNF30, ZNF302, ZNF345, ZNF382, ZNF383, ZNF420, ZNF461, ZNF527, ZNF529, ZNF565, ZNF566, ZNF567, ZNF568, ZNF569, ZNF570, ZNF571, ZNF573, ZNF585A, ZNF585B, ZNF599, ZNF607, ZNF790, ZNF793, ZNF829, ZNF850, ZNF875
Column: 13062_2025_598_MOESM2_ESM.xlsx-Table_S8-clst_49

Genes (10): CD1A, CD1B, CD1C, CD1E, CD207, CDH20, CLEC4F, FCER1A, FCGBP, LEMD1
Column: 13062_2025_598_MOESM2_ESM.xlsx-Table_S8-clst_50

Genes (13): ARHGEF7, CARS2, CDC16, CHAMP1, CUL4A, DCUN1D2, GRTP1, ING1, NAXD, PCID2, SLC9D1, TUBGCP3, UPF3A
Column: 13062_2025_598_MOESM2_ESM.xlsx-Table_S8-clst_51

Genes (26): BIN3, BNIP3L, C8orf58, CCAR2, CCDC25, CHMP7, CNOT7, DCTN6, ELP3, ERI1, INTS10, INTS9, KCTD9, LEPROTL1, MCPH1, NEIL2, POLR3D, PPP2CB, PPP2R2A, R3HCC1, SARAF, TNFRSF10A, TNFRSF10B, UBXN8, VPS37A, XPO7
Column: 13062_2025_598_MOESM2_ESM.xlsx-Table_S8-clst_53

Genes (7): HOXB2, HOXB3, HOXB4, HOXB5, HOXB6, HOXB8, HOXB9
Column: 13062_2025_598_MOESM2_ESM.xlsx-Table_S8-clst_55

Genes (37): H1-3, H1-4, H1-5, H2AC11, H2AC12, H2AC14, H2AC16, H2AC20, H2AC21, H2AC4, H2AC8, H2BC10, H2BC11, H2BC13, H2BC14, H2BC17, H2BC18, H2BC26, H2BC6, H2BC7, H2BC8, H3C1, H3C11, H3C12, H3C13, H3C2, H3C3, H3C6, H3C7, H3C8, H4C1, H4C11, H4C2, H4C3, H4C4, H4C5, ZNF460
Column: 13062_2025_598_MOESM2_ESM.xlsx-Table_S8-clst_56

Genes (16): H1-2, H2AC13, H2AC18, H2AC19, H2AC6, H2BC12, H2BC15, H2BC21, H2BC4, H2BC5, H3C10, H4C12, H4C14, H4C8, H4C9, OR2B6
Column: 13062_2025_598_MOESM2_ESM.xlsx-Table_S8-clst_57

Genes (8): ADGRG3, CMTM2, CXCL8, CXCR1, CXCR2, FCGR3B, FFAR2, PROK2
Column: 13062_2025_598_MOESM2_ESM.xlsx-Table_S8-clst_58

Genes (913): ABCA8, ABCC9, ACAN, ACKR4, ACTA1, ACTA2, ACTB, ACTC1, ACTG2, ADAM12, ADAMTS10, ADAMTS12, ADAMTS14, ADAMTS16, ADAMTS2, ADAMTS4, ADAMTS5, ADAMTS7, ADAMTSL1, ADAMTSL2, ADAMTSL3, ADAMTSL5, ADGRA2, ADGRF5, ADGRL4, ADH1B, ADM, ADRA1B, ADRA1D, ADRA2A, AEBP1, AFAP1, AGTR1, AK5, AKR1C2, AKT3, ALDH1A3, ALDH1B1, ALDH1L2, ALPK2, AMIGO2, AMPH, ANGPT1, ANGPT2, ANGPTL1, ANGPTL2, ANGPTL4, ANKRD1, ANKRD29, ANTXR1, ANTXR2, ANXA2, ANXA5, ANXA6, ANXA8, ANXA8L1, AOC3, AOX1, APCDD1, APCDD1L, APELA, APLNR, APOD, AQP1, AQP7, ARHGAP24, ARHGAP28, ARHGAP6, ARHGEF15, ARL15, ARMH4, ARSB, ARSI, ARSJ, ARSL, ASIC2, ASPN, ATP10A, AVPR1A, B3GALT2, BAHCC1, BARX1, BASP1, BCHE, BCL6B, BDKRB2, BEGAIN, BEND6, BGN, BHLHE40, BICC1, BMERB1, BMP1, BMP2, BMP4, BNC1, BRINP1, C11orf96, C1QTNF1, C1QTNF2, C1QTNF3, C1QTNF6, C1QTNF7, C3orf70, C3orf80, C5orf46, C6orf15, CACNA1C, CACNA1G, CACNA1H, CACNA2D1, CALB2, CALCRL, CALD1, CALHM5, CAMK2N1, CASQ2, CAV1, CAV2, CAVIN1, CAVIN2, CAVIN3, CCBE1, CCDC102B, CCDC80, CCL11, CCL21, CCL26, CCN1, CCN2, CCN3, CCN4, CCN5, CCPG1, CD248, CD34, CD36, CD8B2, CD93, CDA, CDC42EP1, CDC42EP3, CDC42EP5, CDH11, CDH13, CDH5, CDK14, CDKN1A, CDO1, CDR2, CEMIP2, CERCAM, CES1, CFH, CHN1, CHPF, CHRD, CHRNA1, CHST15, CHSY3, CIDEC, CILP, CILP2, CLDN1, CLDN11, CLDN16, CLDN5, CLEC11A, CLEC14A, CLEC1A, CLEC3B, CLIC3, CLMP, CLSTN2, CMKLR2, CMTM3, CNN1, CNN2, CNN3, CNRIP1, CNTN1, COL10A1, COL11A1, COL12A1, COL14A1, COL15A1, COL16A1, COL1A1, COL1A2, COL24A1, COL3A1, COL4A1, COL4A2, COL5A1, COL5A2, COL5A3, COL6A1, COL6A2, COL6A3, COL6A6, COL8A1, COL8A2, COLEC12, COMP, COPZ2, CORIN, CORO6, COX4I2, COX7A1, CPA3, CPA4, CPE, CPQ, CPXM2, CREB3L1, CRISPLD2, CRYAB, CSDC2, CSGALNACT2, CSMD2, CTHRC1, CTSK, CXCL12, CXCL14, CYGB, CYP1B1, CYP26A1, CYP26B1, CYP7B1, CYS1, DAB1, DACT1, DACT3, DCBLD1, DCHS1, DCLK1, DCN, DDIT4L, DDR2, DENND2A, DEPDC7, DES, DIO2, DIPK2B, DIRAS1, DKK1, DKK2, DKK3, DLC1, DLL4, DLX5, DNAJB4, DNAJB5, DPP4, DPT, DPYSL3, DSC3, DYSF, EBF1, ECM1, ECM2, ECSCR, EDA2R, EDIL3, EDN1, EDNRA, EEF1A2, EFEMP1, EFEMP2, EFNA2, EFNA5, EGFL6, EGFL7, EGR2, EHD2, EIF5A2, ELFN1, ELFN2, ELK3, ELN, EMCN, EMILIN1, EMP1, ENC1, ENG, ENOX1, ENPEP, ENPP1, ENTPD3, ENTREP2, EOGT, EPGN, EPHA3, EPYC, ERG, ERRFI1, ESAM, ETV1, EXOC3L2, EXTL1, F2R, F2RL2, F3, FABP4, FAM110D, FAM114A1, FAM162B, FAM167B, FAM180A, FAM20C, FAM78B, FAM89A, FAP, FAT1, FBLIM1, FBLN1, FBLN2, FBLN5, FBN1, FBXL22, FBXL7, FCGRT, FCN3, FERMT2, FEZ1, FGF1, FGF18, FGF2, FGF7, FHL3, FHOD3, FIBCD1, FIBIN, FILIP1L, FKBP14, FKBP7, FLG, FLNC, FLRT2, FLT1, FMO1, FN1, FNDC1, FNDC4, FOSL1, FOXF1, FOXF2, FOXS1, FRMD6, FRZB, FST, FSTL1, FSTL3, FZD1, FZD8, GADD45B, GALNT1, GALNT10, GALNT15, GALNT5, GAMT, GAP43, GAS1, GAS7, GASK1B, GDF6, GDNF, GEM, GFPT2, GFRA1, GHR, GIPC3, GJA1, GJB2, GJC1, GLI3, GLT8D2, GNA14, GNAL, GNG11, GPC6, GPD1, GPR176, GPR4, GPR68, GPRC5A, GPX8, GREM1, GRK5, GRP, GUCY1A1, GUCY1A2, GXYLT2, HACD1, HAND2, HAPLN1, HAS1, HAS2, HEG1, HEPH, HEYL, HIC1, HIGD1B, HLX, HMCN1, HOMER3, HOPX, HOXC8, HOXC9, HRC, HS3ST3A1, HS3ST3B1, HSD17B6, HSPA12B, HSPB3, HSPB7, HSPB8, HTRA1, HTRA3, HYCC1, ID1, ID2, ID3, IFITM2, IGDCC4, IGF1, IGFBP3, IGFBP4, IGFBP6, IGFBP7, IGFL1, IGFL2, IKBIP, IL11, IL6, INHBA, INKA1, INMT, IQCJ-SCHIP1, IRAG1, IRX2, ISLR, ISM1, ITGA1, ITGA11, ITGA5, ITGA8, ITGB3, ITGBL1, JAM2, JAM3, JPH2, KANK3, KANK4, KCNA5, KCNAB1, KCNE4, KCNJ8, KCNK2, KCTD17, KDELR3, KDR, KERA, KHDRBS3, KIAA1549L, KIAA1755, KIF26A, KIF26B, KIFC3, KLF2, KLHL4, KLK4, KRT17, KRT6A, KRTAP2-3, LAMA4, LAMB1, LAMP5, LAYN, LBH, LBP, LDB2, LGALS1, LGI2, LHFPL6, LIF, LIMA1, LIPG, LIX1, LIX1L, LMCD1, LMOD1, LOX, LOXL1, LOXL2, LPAR1, LRCH2, LRP1, LRRC15, LRRC17, LRRC32, LRRC4B, LRRN4, LRRN4CL, LSAMP, LTBP2, LUM, LXN, LY6D, LYNX1, LYVE1, LZTS1, MAGEL2, MAMDC2, MAP3K7CL, MAPK11, MAPK12, MAPRE2, MARVELD1, MATN3, MCAM, MDFI, MEDAG, MEGF10, MEIS3, MEOX1, MEOX2, MEX3B, MFAP2, MFAP4, MFAP5, MFGE8, MGP, MICAL2, MME, MMP1, MMP11, MMP13, MMP14, MMP17, MMP19, MMP2, MMP23B, MMP28, MMP3, MMRN1, MN1, MOXD1, MRAS, MRC2, MRGPRF, MSC, MSRB3, MSX2, MXRA5, MXRA8, MYADM, MYCT1, MYH11, MYL4, MYL9, MYLK, MYO1B, NAP1L3, NBL1, NDN, NDNF, NEDD4, NEXN, NGF, NGFR, NID1, NID2, NKD2, NKX2-5, NKX3-2, NLGN4X, NOG, NOTCH4, NOVA2, NOX4, NPTX2, NPY, NR2F1, NRK, NRP2, NT5E, NTM, NTMT2, NTNG1, NTNG2, NTRK2, NUAK1, NUDT10, NUDT11, NXPH3, OGN, OLFM2, OLFML1, OLFML2B, OLFML3, OMD, OSR1, OSR2, OXT, P3H1, P3H3, P4HA3, PALLD, PALM, PAPSS2, PCBP3, PCDH12, PCDH17, PCDH18, PCDH7, PCDHGA12, PCOLCE, PCOLCE2, PCSK5, PDE2A, PDE7B, PDGFB, PDGFC, PDGFD, PDGFRA, PDGFRB, PDGFRL, PDLIM2, PDLIM3, PDLIM4, PDLIM5, PDLIM7, PDPN, PDZRN3, PDZRN4, PEAR1, PENK, PGF, PHETA2, PHLDA1, PHLDB2, PHYHIP, PI15, PI16, PID1, PIEZO2, PIM1, PITX2, PKD2, PLA2G2A, PLA2G5, PLAC9, PLAU, PLIN1, PLK2, PLN, PLOD2, PLPP1, PLPP4, PLPP7, PLPPR2, PLPPR4, PLS3, PLVAP, PLXDC1, PMEPA1, PMP22, PNOC, PODN, PODNL1, POGLUT2, POSTN, PPIC, PRELP, PRG4, PRICKLE1, PRKD1, PRND, PROCR, PROS1, PRPH2, PRR16, PRR9, PRRG3, PRRX1, PRRX2, PRSS23, PTGER3, PTGFR, PTGIR, PTGIS, PTGS2, PTH1R, PTHLH, PTPRB, PTPRD, PTPRN, PVALB, RAB31, RAI14, RAMP2, RAMP3, RANBP3L, RARRES2, RASD1, RASGRF2, RASL12, RBMS3, RBP4, RCAN1, RCAN2, RCN3, RECK, RELL1, REM1, RERGL, RFLNA, RFLNB, RFX8, RGCC, RGS11, RGS16, RGS4, RGS5, RHOBTB3, RHOJ, RND3, RNF128, ROBO2, ROBO4, ROR2, RSPO3, RTL8C, RTN4RL2, RUNX1, RUNX1T1, RUNX2, S100A10, S100A2, S100A3, S1PR1, S1PR5, SAMD14, SBSN, SCARA5, SCARF2, SCD, SCG2, SCT, SCUBE2, SCX, SDC1, SDC2, SEC23A, SEC24D, SEMA3C, SEMA3D, SEMA5A, SEMA6B, SEMA7A, SEPTIN11, SEPTIN4, SERPINB2, SERPINB7, SERPINE1, SERPINF1, SERPINH1, SFRP1, SFRP2, SFRP4, SFXN3, SGCD, SH2D3C, SH3PXD2A, SH3PXD2B, SH3RF3, SHC2, SHE, SHISA2, SHISA3, SHISAL1, SHOX2, SIX2, SLC12A8, SLC22A3, SLC2A13, SLC2A3, SLC35D3, SLC43A1, SLC47A1, SLCO2A1, SLIT2, SLITRK4, SMIM3, SMOC2, SMTN, SNAI1, SNAI2, SNX18, SOCS2, SORBS3, SORCS2, SPARC, SPARCL1, SPHK1, SPOCK1, SPON2, SPRED1, SRPX, SRPX2, SRRM3, SSC5D, ST6GAL2, ST6GALNAC5, STMN2, STMN3, STX2, SUGCT, SULF1, SULF2, SUSD5, SVEP1, SYCE1L, SYDE1, SYNDIG1, SYNPO2, SYT8, SYTL2, TAFA5, TAGLN, TBC1D8B, TBX15, TBXA2R, TCEAL7, TCF4, TDO2, TEK, TENM3, TFPI, TGFB1I1, TGFB3, TGM2, THBS1, THBS2, THSD1, THY1, TIE1, TIMP2, TIMP3, TM4SF18, TMEM119, TMEM130, TMEM150C, TMEM158, TMEM200A, TMEM200B, TMEM204, TMEM215, TMEM26, TMEM45A, TMEM47, TNC, TNFAIP6, TNFRSF12A, TNFSF4, TNMD, TNNC1, TNS4, TPBG, TPM1, TPM2, TPSAB1, TPSB2, TRIL, TRPC1, TRPC6, TSC22D3, TSHZ3, TSKU, TSPAN11, TSPAN18, TSPAN5, TUBB6, TWIST1, TWIST2, TXNDC15, UBE2QL1, UNC5C, UPK1B, VAT1L, VCAM1, VCAN, VEGFC, VGLL3, VIM, VSNL1, VSTM2L, VTN, VWF, WIPI1, WNT2, WNT4, WNT7A, XPNPEP2, XYLT1, ZCCHC24, ZEB1, ZFHX4, ZFPM2, ZMAT3, ZNF469, ZNF521
Column: 13062_2025_598_MOESM2_ESM.xlsx-Table_S9-clst_2

Genes (75): AAR2, ACOT8, ACTR5, ADA, ADRM1, ARFGAP1, ARFRP1, BCAS4, CHMP4B, CPNE1, CSTF1, CTNNBL1, DHX35, DIDO1, DNAJC5, DNTTIP1, DPM1, EDEM2, EIF6, ERGIC3, GID8, GMEB2, GNAS, GSS, IFT52, LSM14B, MANBAL, MMP24OS, MOCS3, MRGBP, MTG2, NDRG3, NELFCD, NEURL2, NFS1, OGFR, OSBPL2, OSER1, PDRG1, PIGT, PIGU, PKIG, PPP1R3D, PRELID3B, PRPF6, PSMA7, RAB22A, RAB5IF, RAE1, RALGAPB, RALY, RBM38, RNF114, RPN2, RPRD1B, RTF2, SAMD10, SLC2A4RG, SLC35H1, SPATA2, SS18L1, STX16, SYS1, TAF4, TCEA2, TCFL5, TP53RK, TPD52L2, TTI1, UCKL1, UQCC1, VAPB, YTHDF1, ZGPAT, ZNF512B
Column: 13062_2025_598_MOESM2_ESM.xlsx-Table_S9-clst_3

Paper: PMC11753169 (part 9 of 12)
